Gene lists read by software from the paper's tables and supplementary files (Rummagene). Names were converted to human gene symbols, whatever the organism studied; row order is not kept.

Genes (17): KLHL29, STMN2, HKDC1, LOXL4, LYPD1, TMEM125, GPC3, CHI3L1, KCNN2, NRXN3, TMC4, DHRS2, AKR1B10, FAM3B, KRT23, RAB25, PDZK1IP1
Column: liv0032-1382.nxml--Symbol
Caption: The top 20 differentially expressed genes are shown in **Table 2**  Differentially expressed genes in patients with elevated alpha-fetoprotein by fold change ranking (Top20)AKR1B10KRT23GPC3FAM3BHKDC1EpCAMDHRS2OSTbetaNRXN3CHI3L1TMEM125KCNN2PDZK1IP1RAB25DIO3OSLYPD1STMN2LOXL4KLHL29TMC4

Paper: PMC3466415
